Source: Rummagene, which extracts columns of genes from supplementary tables. Genes are given as human symbols even where the study used another organism, and not in the table's order.

Genes (8): VEGFA, ERBB3, PIK3CA, ERBB2, EGFR, CLDN18, CD274, PDXP
Column: biomedicines-06-00032.nxml--Subtypes
Caption: therapeutic targets. These suggest the potential of targeted therapeutics in each subtype of GC (**Table 2**)  TCGA molecular subtypes of gastric carcinoma and the associated targets and targeted agentsEBVPD-L1/L2MSIPIK3CAEGFRERBB2ERBB3PD-L1CINVEGFACCNE1, CCND1, CDK6GSCLDN18

Genes (16): ERBB2, PIK3CA, MET, CDH1, KRAS, FBXW7, BRAF, MTOR, APC, SMAD4, PTEN, RHOA, TP53, ARID1A, ALK, FGFR2
Column: biomedicines-06-00032.nxml--Genetic_Alteration

Paper: PMC5874689
